Paper: PMC11370311
Gene lists read by software from the paper's tables and supplementary files (Rummagene). Names were converted to human gene symbols, whatever the organism studied; row order is not kept.

Column: NIHMS2011882-supplement-1.pdf-4-Unnamed_3
Genes (5): AGO1 SF3B2 SSB USP15 USP4

Column: NIHMS2011882-supplement-3.xlsx-Overlapped_spliceosomal_protein-Unnamed_0
Genes (17): ACIN1 CDC5L EFTUD2 LSM4 LSM7 PRPF19 PRPF3 PRPF6 PRPF8 SART1 SF3B2 SNRNP200 SNRNP70 SNRPA1 SNRPB SNRPB2 SNRPE

Column: NIHMS2011882-supplement-3.xlsx-Raw_data-Unnamed_0
Genes (1470): A2M ABCA13 ABCB1 ABCF1 ABCF2 ABLIM1 ACADVL ACAP3 ACIN1 ACLY ACTBL2 ACTC1 ACTG1 ACTN1 ACTN4 ACTR2 ACTR3 ADAMTS9 ADAR ADCY5 ADCY9 ADGRA3 ADGRG4 ADNP2 AFF3 AFG2A AGBL2 AHCTF1 AHNAK AHNAK2 AIP AK2 AKAP12 AKAP6 AKAP9 AKR1C3 ALDH1B1 ALMS1 ALPK1 ALPK3 ALPL ALYREF AMBRA1 AMMECR1 AMPD1 ANAPC4 ANK2 ANK3 ANKHD1 ANLN ANO5 ANO9 ANXA1 ANXA13 ANXA2 AP2A1 AP3B2 APBB1IP ARAP1 ARF4 ARHGAP11A ARHGAP21 ARHGAP25 ARHGAP29 ARHGAP31 ARHGAP32 ARHGAP42 ARHGAP6 ARHGEF11 ARHGEF18 ARHGEF28 ARID1A ARL13A ARMCX5 ARPC3 ARRDC2 ASCC3 ASH1L ASIC2 ASPM ASXL3 ATAD2 ATAD2B ATAD3B ATAD5 ATM ATP8B1 ATP8B2 ATP9A ATR ATRX ATXN10 ATXN2L ATXN3L AURKAIP1 AWAT2 AXIN2 BAIAP3 BASP1 BAZ1B BBX BCLAF1 BCO1 BDP1 BIRC6 BLM BLTP1 BMP5 BOD1L1 BOLA2 BPI BPTF BRCA2 BRINP1 BRIX1 BRWD1 BSN BSPRY BTBD10 BTRC BUB3 BYSL C12orf42 C1orf56 C4orf54 C6 C8orf33 CABIN1 CACNA1D CAD CALD1 CALM3 CAMSAP1 CAPRIN1 CAPZA1 CAPZA2 CAPZB CARMIL3 CARS1 CARS2 CASP8AP2 CAST CAVIN1 CBFA2T3 CBX3 CCDC13 CCDC136 CCDC141 CCDC154 CCDC171 CCDC177 CCDC18 CCDC180 CCDC181 CCDC186 CCDC191 CCDC192 CCDC40 CCDC50 CCDC60 CCDC66 CCDC71 CCDC87 CCNB1 CCSER2 CCT2 CCT3 CCT4 CCT5 CCT6A CCT7 CCT8 CD101 CD2AP CD55 CD59 CDC25C CDC42 CDC5L CDK2 CDK7 CDK9 CEBPZ CELSR3 CENPC CENPE CENPF CEP112 CEP152 CEP290 CEP350 CEP63 CEP89 CFAP157 CFAP210 CFAP221 CFAP43 CFAP44 CFAP47 CFAP65 CFAP95 CFHR5 CFL1 CFTR CHCHD3 CHD2 CHD4 CHD6 CHD7 CHD9 CHEK1 CHKA CHLSN CHMP1A CHORDC1 CHSY1 CIAPIN1 CIRSR CKAP2 CKAP4 CLK4 CLMN CLTA CLTC CMYA5 CNBP CNGA3 CNN2 CNOT12 CNP CNTLN COASY COBL COL12A1 COL14A1 COL1A1 COL4A4 COL6A6 COL7A1 COPA COPS4 CORO1C COX17 CPLANE1 CPS1 CREB3 CRIP1 CRKL CRLF3 CSE1L CSNK1E CSNK2A2IP CSRP2 CSTB CSTPP1 CTAGE15 CTNNA1 CTNND1 CTPS1 CTTN CUL2 CUL3 CWF19L2 CYBC1 CYFIP1 CYLC1 CYLC2 CYP4A22 DAPK1 DARS1 DBN1 DBR1 DCAF1 DCAF7 DCD DCLRE1C DDX1 DDX17 DDX18 DDX21 DDX24 DDX27 DDX3X DDX46 DDX5 DDX54 DDX56 DDX60 DDX60L DECR2 DEK DENND2B DENND3 DENND5A DEPDC5 DEPDC7 DGKZ DHX15 DHX30 DHX36 DHX37 DHX8 DHX9 DIAPH3 DIDO1 DKC1 DLG5 DMD DMRTC1 DNAH1 DNAH10 DNAH11 DNAH12 DNAH14 DNAH17 DNAH2 DNAH3 DNAH8 DNAH9 DNAJA1 DNAJA2 DNAJC11 DNAJC16 DNAJC2 DNAJC7 DNMT1 DNMT3A DNPEP DNTTIP2 DOCK1 DOCK11 DOCK6 DOCK8 DOP1A DPYSL3 DSP DST DSTN DTYMK DUSP10 DUT DYNC2H1 DYNC2I1 E2F7 EBNA1BP2 ECPAS EDIL3 EDRF1 EEA1 EEF1A1 EEF1D EEF1G EEF2 EFCAB13 EFCAB6 EFHD2 EFL1 EFTUD2 EIF2AK2 EIF2S1 EIF2S2 EIF3A EIF3D EIF4A1 EIF4B EIF5B EIF6 ELOB EMSY ENO1 EP300 EP400 EPB41L1 EPHA6 EPHX2 EPN1 EPPK1 EPRS1 ERCC5 ERH ERI2 ESCO2 ESF1 ESYT3 ETAA1 ETNK1 EVI5 EVPL EXOC1 EXOC7 EXOSC10 EXPH5 EYS F5 F8 FAM117A FAM120A FAM13B FAM184B FAM186B FAM50B FANCM FARP1 FARSA FARSB FAS FASN FBL FBXO22 FBXO27 FBXO34 FBXO39 FBXO42 FGD5 FGF2 FGFR2 FGFRL1 FH FHAD1 FHDC1 FHL2 FHOD1 FIBP FKBP3 FLG FLII FLNA FLNB FLT1 FLYWCH2 FMN2 FN1 FN3KRP FNBP1L FNBP4 FNDC1 FRAS1 FRMD4B FRY FSIP2 FTSJ3 FXR1 FXR2 FYN FZD2 G3BP1 G3BP2 G6PD GABBR1 GALNT3 GAPDH GAPVD1 GART GAS2L3 GATAD2B GBP6 GCC1 GCN1 GGA1 GGCT GIMAP1 GLP1R GMPS GNAI2 GNAS GNB1 GNL1 GNL3 GOLGA4 GOLGB1 GPATCH8 GPHN GPR18 GPRIN1 GRAMD1A GRB2 GRIK3 GSPT1 GSR GSTM3 GTF2I GTF3C2 GTPBP4 GTSE1 GUCY2C H1-0 H1-10 H1-2 H1-3 H1-5 H2AC20 H2AZ1 H2BC12 H3C1 H4C1 HADHB HDGF HDGFL2 HDLBP HEATR4 HECTD2 HECW1 HERC1 HIVEP1 HLA-A HMGCL HNRNPA0 HNRNPA1 HNRNPA2B1 HNRNPA3 HNRNPAB HNRNPC HNRNPD HNRNPF HNRNPH1 HNRNPK HNRNPL HNRNPM HNRNPR HNRNPU HNRNPUL2 HOOK1 HOOK3 HP1BP3 HPRT1 HSD17B10 HSD3B2 HSDL2 HSP90AA1 HSP90AB1 HSPA12A HSPA1B HSPA5 HSPA8 HSPA9 HSPB1 HSPD1 HUWE1 IBTK ICE1 IFI16 IFT172 IFT57 IGF2BP1 IGSF10 IK IL16 IL3RA ILF2 ILF3 IMPDH2 INCENP INF2 INO80 INO80B INPP5F INPPL1 IPO5 IPO7 IQGAP1 IQGAP3 IRAK2 ISG15 ITGB4 ITGB6 ITM2C ITPR1 ITPRID2 ITSN2 JAK1 JAKMIP1 JARID2 JHY JPH1 KANSL1L KARS1 KCNG3 KCNH4 KCNQ3 KDM2A KDR KHDRBS1 KHSRP KIAA0825 KIAA1217 KIAA1671 KIF13B KIF1B KIF20B KIF21A KIF21B KIF22 KIF23 KIF26B KIF2C KIF5B KIF5C KIZ KMT2A KMT2C KPNA2 KPNB1 KRCC1 KRI1 KRR1 KRT14 KRT17 KRT18 KRT19 KRT5 KRT6A KRT7 KRT79 KRT8 KRT80 KTN1 L1TD1 LAMA1 LANCL1 LANCL2 LARP1 LARP7 LASP1 LDB2 LGALS1 LGALS3BP LIMA1 LIMCH1 LIMD1 LIN7C LIN9 LINGO2 LLGL1 LMF2 LMNA LMNB1 LMO7 LMOD1 LNP1 LNPEP LOXHD1 LPCAT1 LRPAP1 LRPPRC LRRC71 LRRFIP1 LRRFIP2 LRRIQ3 LRTM2 LSM4 LSM6 LSM7 LSM8 LUC7L3 LUZP1 LY75 LYAR MACC1 MACF1 MACO1 MACROH2A1 MAFB MAGEA6 MAGEB18 MAGED2 MAGEE2 MAGI3 MAP1A MAP1B MAP3K3 MAP4 MAP7 MAP7D2 MAP7D3 MARCKS MAST2 MAST3 MATR3 MCM3 MCM5 MCM6 MCMBP MDN1 MED1 MED13 MED14 MEPCE MIA3 MICAL2 MICAL3 MIEF1 MIF MINK1 MIS18BP1 MISP MKI67 MLH3 MLKL MLLT1 MMRN2 MMS19 MNAT1 MON2 MORC1 MORC2 MPRIP MPV17 MRGPRX4 MRPL37 MRPL55 MRPL58 MRPS27 MRPS30 MRPS5 MRTO4 MTA2 MTAP MTCH2 MTDH MTG1 MTHFD1 MTHFD1L MTMR6 MTO1 MTRF1L MTRR MUC16 MUC19 MYBBP1A MYBPC1 MYEF2 MYH1 MYH10 MYH11 MYH14 MYH16 MYH7 MYH9 MYL12A MYL6 MYL9 MYLK MYO10 MYO15A MYO18A MYO1A MYO1B MYO1C MYO1E MYO1F MYO3A MYO5C MYO6 MYO7B MYO9A MYOF MYOM1 NAA16 NAA40 NAE1 NASP NAT10 NAV3 NBAS NBEAL2 NCKIPSD NCOR2 NDST1 NEB NEBL NEFH NEFM NEK7 NEU1 NEXN NF1 NFASC NFKB2 NHSL1 NIFK NIN NIP7 NIPBL NKTR NLRP14 NLRP3 NME1 NMT2 NOC2L NOL6 NOL8 NOLC1 NOP2 NOP56 NOP58 NOS1 NOSIP NOTCH2 NPM1 NSD1 NSD3 NSMF NSUN2 NSUN3 NUAK2 NUCLEOLIN NUDT16L1 NUF2 NUMA1 NUP155 NUP210L NUP93 NVL OAS1 OAS3 OASL OBSCN OCA2 OCRL ODAD3 OGFR OPA1 ORC1 ORC3 OTOF OTUD3 OTUD4 OTULIN P4HB PABPC1 PABPC4 PABPC4L PABPN1 PACS1 PACSIN3 PAICS PALLD PALM2AKAP2 PAPSS1 PARK7 PARP11 PARP14 PARP9 PBRM1 PCBP1 PCBP2 PCDHA5 PCLO PCMT1 PCNT PCSK1N PCYT1A PDCD6 PDCD6IP PDE3A PDE6A PDIA3 PDIA6 PDLIM5 PDZD7 PEAK1 PEF1 PEG10 PELO PER2 PES1 PEX1 PEX10 PFKP PFN2 PGAM5 PGGT1B PGPEP1L PHEX PHF3 PHF5A PHGDH PHKA1 PHLDB2 PHRF1 PICALM PIK3R1 PIP5K1B PITPNM2 PIWIL3 PKD1L2 PKHD1 PKM PKN2 PLAG1 PLCB1 PLCE1 PLCG1 PLEC PLEKHG3 PLEKHG4B PLEKHH2 PLPBP PLS3 PLXNA1 PLXNA2 PLXND1 PMFBP1 PML PMPCB PNISR POLA1 POLE2 POTEF PPA1 PPA2 PPFIA4 PPFIBP1 PPIG PPIH PPIL2 PPIL4 PPIP5K1 PPP1CC PPP1R12A PPP1R18 PPP1R2 PPP1R27 PPP1R9A PPP1R9B PPP2R1A PPP2R2A PPP4R3C PRAMEF17 PRDM15 PRDM2 PRDX2 PRKDC PRP4K PRPF19 PRPF3 PRPF31 PRPF38B PRPF4 PRPF6 PRPF8 PRPS1 PRRC2B PRRC2C PSEN2 PSMC2 PSMC3 PSMD2 PSMD9 PSME1 PSME2 PSME3 PSME4 PTBP1 PTPN4 PTPRC PTPRS PUS7 PUSL1 PWWP2A PYGB QSOX2 RAB19 RACK1 RAD50 RAI14 RALGPS1 RAN RANBP2 RAPGEF4 RARS1 RASSF6 RBM12B RBM22 RBM34 RBM41 RBM6 RBMX RBMX2 RCC1 RCC2 RDH14 RDH8 RECQL RECQL5 RELN RER1 RFC1 RFC2 RFC3 RFC5 RFX6 RFX7 RGL4 RGS22 RGS9 RGSL1 RHOD RICTOR RIGI RIMS1 RIMS2 RIOK3 RIPK1 RNF168 RNF213 RNF38 RNF40 RORA ROS1 RP1 RPAP2 RPF1 RPF2 RPH3A RPL10 RPL10A RPL11 RPL12 RPL13 RPL13A RPL14 RPL15 RPL17 RPL18 RPL18A RPL19 RPL21 RPL22 RPL23 RPL23A RPL24 RPL26L1 RPL27 RPL27A RPL28 RPL29 RPL3 RPL30 RPL31 RPL32 RPL34 RPL35 RPL35A RPL36 RPL36A RPL37A RPL38 RPL4 RPL5 RPL6 RPL7 RPL7A RPL7L1 RPL8 RPL9 RPLP0 RPLP2 RPS10 RPS11 RPS12 RPS13 RPS14 RPS15 RPS15A RPS16 RPS17 RPS18 RPS19 RPS2 RPS20 RPS21 RPS23 RPS24 RPS25 RPS26 RPS27 RPS28 RPS3 RPS3A RPS4X RPS5 RPS6 RPS6KA2 RPS6KA4 RPS7 RPS8 RPS9 RPSA RRBP1 RRM1 RRP12 RRP1B RSAD2 RSF1 RSL1D1 RSRC2 RTCB RTF2 RTN3 RUVBL1 RUVBL2 RYR2 RYR3 S100A6 S1PR4 SACK1A SACK1B SACS SAFB SAMHD1 SAP18 SART1 SART3 SASH1 SAXO6 SCAF1 SCAF11 SCAF8 SCAP SCLT1 SCN1A SCN2A SCRIB SCYL1 SDHA SEC16A SEC23A SEC24C SEC61B SELENON SENP6 SENP7 SERBP1 SERPINB1 SETD2 SETDB1 SETX SF1 SF3A1 SF3B1 SF3B2 SF3B6 SFPQ SFSWAP SGO2 SH2D4A SH2D4B SH3GL1 SHANK1 SHCBP1L SHOC1 SHPRH SIN3A SIN3B SIPA1L1 SIPA1L3 SKIC3 SKP1 SLAIN2 SLC13A1 SLC16A12 SLC16A3 SLC25A11 SLC25A13 SLC25A23 SLC25A3 SLC25A44 SLC25A48 SLC25A5 SLC25A6 SLC27A4 SLC30A9 SLC37A1 SLC39A10 SLC3A1 SLC3A2 SLC8A2 SMC1A SMC1B SMC3 SMC4 SMCR8 SMG1 SMG6 SMG7 SMU1 SNRNP200 SNRNP70 SNRPA SNRPA1 SNRPB SNRPB2 SNRPD2 SNRPE SNU13 SNW1 SNX14 SON SOS2 SP100 SPAG17 SPATA1 SPATA13 SPATA31H1 SPATS2L SPECC1 SPECC1L SPEN SPG11 SPMAP2 SPRYD4 SPTA1 SPTAN1 SPTBN1 SPTBN2 SPTY2D1 SRP14 SRP68 SRP72 SRPK1 SRRM1 SRRM2 SRRM5 SRSF1 SRSF10 SRSF12 SRSF6 SRSF7 SSB SSRP1 SSX5 STAG3 STAMBPL1 STAP2 STIP1 STK33 STMN3 STON1 STON2 STRAP STT3B STXBP5L SUCLG1 SUPT16H SUPT6H SURF6 SVIL SYCP3 SYDE2 SYNCRIP SYNE1 SYNPO SYT4 SYTL2 SYTL4 TACC2 TAF1 TAF10 TAGLN2 TARDBP TARS1 TAS1R3 TBC1D5 TBC1D9 TBCB TBCK TCHHL1 TCOF1 TCP1 TDRD3 TECR TENM3 TENM4 TERT TES TEX50 TFCP2 THAP9 THRAP3 TIAM1 TIGD1 TIPARP TJP2 TK1 TLN1 TLR7 TMC3 TMC6 TMEM168 TMEM247 TMEM43 TMEM45A TMOD3 TMPO TMPRSS11B TMSB15B TNFRSF21 TNPO1 TNS3 TOGARAM1 TOP1 TOPAZ1 TOPBP1 TOPORS TOR1AIP1 TP53BP1 TP53I3 TPM2 TPM3 TPM4 TPX2 TRAPPC10 TRAPPC8 TRIM29 TRIP11 TRIP12 TRMT1 TRMT1L TRPC4 TRPM1 TSEN54 TSGA10 TSHZ1 TTC13 TTC3 TTF2 TTLL4 TTN TUBA1C TUBB TUBB4B TUFM TUT1 TVP23C TXLNA TXNDC5 TYW1 U2AF1 U2AF2 UBA1 UBA6 UBAP2 UBE3B UBR4 UGGT1 UGGT2 UNC45A UNK UQCRC1 UQCRC2 USF3 USP15 USP19 USP25 USP31 USP32 USP4 USP45 USP5 USP54 UTP18 UTP20 UTRN VARS1 VCP VIM VPS13D VPS45 VPS51 WAPL WDR18 WDR53 WDR87 WNT6 WSCD1 WWC2 XIRP2 YAF2 YBX1 YBX3 YES1 YWHAB YWHAE YWHAG YWHAQ YWHAZ YY1AP1 ZBBX ZBTB32 ZBTB41 ZC3H12C ZC3H13 ZC3H14 ZC3H3 ZC3HAV1 ZC3HAV1L ZEB2 ZFAT ZFC3H1 ZFHX3 ZFP2 ZFP62 ZFP91 ZFPM1 ZFR ZHX1 ZHX3 ZKSCAN8 ZMYM4 ZNF106 ZNF12 ZNF136 ZNF138 ZNF14 ZNF146 ZNF197 ZNF219 ZNF223 ZNF257 ZNF260 ZNF267 ZNF280A ZNF280C ZNF283 ZNF286A ZNF292 ZNF341 ZNF429 ZNF43 ZNF461 ZNF469 ZNF493 ZNF512 ZNF518A ZNF541 ZNF546 ZNF560 ZNF566 ZNF567 ZNF579 ZNF592 ZNF598 ZNF609 ZNF626 ZNF638 ZNF644 ZNF655 ZNF700 ZNF711 ZNF716 ZNF718 ZNF721 ZNF723 ZNF729 ZNF740 ZNF793 ZNF804A ZNF808 ZNF816 ZNF831 ZNF844 ZNF880 ZNF91 ZNF99 ZNFX1 ZSCAN32 ZSWIM2 ZXDC ZZEF1

Column: NIHMS2011882-supplement-4.xlsx-Y112A_WT_sig_annotated-gene
Genes (64): ADGB AOX1 APOL3 ATP1B2 BGN CCN2 CDH12 CXCL1 DAB1 DCLK3 DDX60 DZIP1 EML1 FBXO32 FDCSP FMN2 FN1 FOXQ1 GBP4 GDA GPRIN3 GREM1 H1-2 H2AC6 H2BC11 H2BC12 H2BC15 H2BC21 H2BC4 H2BC5 H2BC7 H3C10 H3C6 H3C8 H4C14 H4C15 H4C8 IFI44 IFIT1 IFIT2 INHBE MAOB MX1 MXRA5 MYBPC2 OAS1 OAS3 OASL PFDN5 PLAAT4 PLAT RLN2 SESN3 SH3GL2 SHISA2 SHOC1 SLC12A8 SLITRK6 SUCNR1 TENM2 TMEM106B TNFSF10 VEGFA ZNF460

Column: NIHMS2011882-supplement-4.xlsx-W377A_WT_sig_annotated-gene
Genes (334): ABHD5 ABRAXAS1 ACAT1 ACTBL2 ADAMTS15 ADAMTS16 ADGRF4 ADM ADM2 AGA AIF1L AJUBA AKAP7 ALDH3A2 ALDH7A1 ALS2CL AMIGO2 AMTN AMZ1 ANGPT1 ANKRD18B ANXA3 ANXA8 ANXA8L1 AOX1 AP5Z1 ARL10 ARNT2 ARPC5L ARPIN ASB9 ASL ASS1 ATAD5 ATF5 ATP6V0A1 ATXN2L BCDIN3D BCKDHB BCL3 BKGD BTBD3 C4BPB C5orf46 C6orf132 CA11 CALHM5 CCDC152 CCDC25 CCDC34 CCL5 CCN1 CCN2 CD180 CDA CDON CEMIP CEP70 CETN3 CLYBL CMKLR2 CNKSR1 CNTLN COL14A1 COL16A1 COL25A1 COL4A6 CPA4 CPE CPM CREB3L1 CTSS CYP4X1 DAB1 DCN DDIT3 DERA DHRS2 DHTKD1 DKK1 DMBT1 DMC1 DNER DOCK11 DTX2 DUT ECM2 EDN1 EPAS1 EPHA7 ERCC8 F2RL1 F3 FADS3 FAP FAT3 FBXO32 FDCSP FHL2 FIBCD1 FN1 FOSB FOSL1 FRMD3 GADD45B GALNT3 GBP2 GCFC2 GCKR GDA GDF15 GLIPR1 GLUL GPNMB GPR39 GPRC5A GPRC5B H1-2 H2AC11 H2AC18 H2AC19 H2AC6 H2BC11 H2BC12 H2BC15 H2BC17 H2BC21 H2BC4 H2BC5 H2BC7 H2BC8 H3-7 H3C10 H3C6 H3C8 H4C14 H4C15 H4C8 H6PD HCN3 HDAC9 HHAT HKDC1 HMGCL HMGN5 HMMR HMOX1 ICAM1 IDS IFT80 IGSF10 IL11 IL17RD IL1B IL1RN IL31RA IL6 IL7R IQGAP2 ITGA5 IZUMO4 KCNJ2 KCNK2 KLRC2 KNTC1 KRT80 LAMB3 LANCL1 LBR LCAT LEPR LIF LIFR LMBRD2 LRRC15 LRRCC1 LTB4R LTF LXN LYPD1 MAMDC2 MAOB MAP2 MAP2K6 MARCHF4 MBNL3 MEF2C MFAP5 MGP MIPOL1 MLF1 MMP1 MROH1 MSRB2 MTIF3 MUC1 MYB MYEOV MYL9 MYLK3 MYO5C MYPN NAA60 NAV2 NBEA NDUFA11 NECTIN4 NELL2 NHLH1 NIPSNAP1 NIPSNAP2 NSUN3 NTN4 OAS1 ODAD2 OLR1 OSBP2 P2RY6 PAQR8 PDCD1LG2 PDE2A PDE4D PDE7B PDK4 PEAR1 PFDN5 PFKFB4 PIK3R3 PILRB PLCXD2 PODNL1 POLQ PPARA PPM1L PPP1R13L PPP1R15A PPP1R3B PRIM1 PRSS23 PSG1 PSG4 PTGFR PTPN13 PXN R3HDM2 RABGAP1L RALGPS2 RBCK1 REL RERG RHBDD3 RNF141 RPS6KA2 S100A11 SAMD4A SCARA5 SCN1A SELENOP SERINC2 SERPINB2 SERPINB8 SERPINE1 SESN3 SH3BGRL3 SIRT7 SLC12A8 SLC16A10 SLC25A36 SLC26A6 SLC2A5 SLC39A13 SLC7A7 SLC8B1 SLCO2A1 SMAD9 SMC1B SMIM14 SNCAIP SNTB2 SPAG16 SPINK4 SPINT2 SPOCD1 SQSTM1 SSC5D STC2 STRIP2 SUCLG2 SUCNR1 SULT1E1 SUSD2 SVEP1 SYT11 SYVN1 TAGLN TBC1D2 TEPSIN TGDS TGFB1I1 TGFBI THBS1 TINAGL1 TLL1 TMEM106B TMEM107 TMEM135 TMEM156 TMEM200A TMEM52B TMOD1 TMPRSS3 TMT1A TMX4 TNFRSF11B TNFSF10 TNS4 TPM1 TRPM2 TSPAN31 TTC3 TTC39B TUB TXK UCN2 UNC5C VEGFA VIT XPNPEP3 ZC3H6 ZCCHC8 ZFP90 ZNF460 ZNF518A ZNF707
